Paper: PMC9441796
Source: Rummagene, which extracts columns of genes from supplementary tables. Genes are given as human symbols even where the study used another organism, and not in the table's order.

Column: fcell-10-979330.nxml--Gene
Caption: reactions were performed as described in (Bai et al., 2007). Primers are summarized in **Table 1**  Human primers used in RT-qPCR reactions36B4β-actinUCP1TBX1PRDM16COX7A1CIDEATMEM26SIRT1PGC1αPPARγ1PPARγ2ADIPOQFASFABP4HSLleptinLPLPLIN1/2TNFaPARP1PARP2PARP3PARP5aPARP5bPARP10
Genes (17): ADIPOQ, CIDEA, COX7A1, FABP4, FAS, LEP, LIPE, LPL, PARP1, PARP10, PARP2, PARP3, PRDM16, SIRT1, TBX1, TMEM26, UCP1
